Paper: PMC9769123
Gene lists read by software from the paper's tables and supplementary files (Rummagene). Names were converted to human gene symbols, whatever the organism studied; row order is not kept.

Column: Table_1.csv--GeneID
Caption: gene sets of glutamine metabolism from MsigDB (27). As a result, 118 genes ( **Supplemental Table 1**)  Initial biomarkers of glutamine metabolism  Click here for additional data file
Genes (118): ACLY, AKT1, AKT2, AKT3, ALDH18A1, ARF1, ASNS, ATF4, BCL2, CAD, CPS1, CTPS1, CTPS2, CXCL8, DEPDC5, DLX2, E2F3, EGLN1, EGLN2, EGLN3, EIF2A, EIF2AK4, EPAS1, ERBB2, FASN, FOXO3, GATA3, GCLC, GFPT1, GLS, GLS2, GLUD1, GLUD2, GLUL, GMPS, GOT1, GOT2, GPT, GPT2, GSR, GSS, HIF1A, IDH1, IDH2, IL3, IL4, JAK2, KRAS, L2HGDH, LDHA, MAPK8, MAPK9, MDH1, MDH2, ME1, MET, MIOS, MTOR, MYC, NFE2L2, NFKB1, NPRL2, NPRL3, OGDH, OGT, PDK1, PFAS, PIK3CA, PPAT, PSAT1, PTEN, PYCR1, PYCR2, RB1, RNF5, RRAGA, SDHA, SDHB, SDHC, SDHD, SEC13, SEH1L, SESN2, SHMT1, SHMT2, SIAH2, SIRT3, SIRT4, SIRT5, SLC1A3, SLC1A5, SLC25A1, SLC25A11, SLC25A12, SLC25A13, SLC25A18, SLC25A22, SLC38A1, SLC38A2, SLC38A5, SLC38A7, SLC38A9, SLC3A2, SLC7A11, SLC7A5, SNAI1, STAT3, STK11, TDG, TET1, TET2, TET3, TGFB1, TP53, TP63, TP73, WDR24, WDR59
